Gene lists read by software from the paper's tables and supplementary files (Rummagene). Names were converted to human gene symbols, whatever the organism studied; row order is not kept.

Genes (12): ATM MSH2 TSC2 PIK3R1 NF2 PTEN PIK3R2 PALB2 NF1 CHEK2 BRCA2 CDKN2A
Column: fmj-11-155.nxml-Table_3-Pathway_Functional_Category

Genes (18): FGFR4 EZH2 RAC1 IDH1 CREBBP KDM6A STAT3 XPC NFE2L2 BAP1 MAP2K4 SETBP1 CCND1 ARAF EGFR MSH2 ABL1 NTRK1
Column: fmj-11-155-s001.pdf-0-Supplementary_Table_1

Genes (18): NTRK2 CRKL FH ENO1 MAP3K1 FANCA ACTN4 NOTCH1 BARD1 ARID1A CD274 STK11 PIK3R2 IDH2 KDR RAC2 MSH6 SETD2
Column: fmj-11-155-s001.pdf-0-Unnamed_0

Genes (18): CD79B IGF1R NTRK3 MAP3K4 NOTCH2 AKT1 TERT CSF1R EP300 RAD51C FANCD2 PMS2 SMAD4 KEAP1 ARID2 MTOR BCL2L11 FLT3
Column: fmj-11-155-s001.pdf-0-Unnamed_1

Genes (18): EPCAM RAF1 MYC GNA11 CTNNB1 POLD1 BRAF FANCE TP53 IGF2 PALB2 AKT2 NOTCH3 MDM2 KIT CDH1 SMARCA4 ASXL1
Column: fmj-11-155-s001.pdf-0-Unnamed_2

Genes (18): PBRM1 POLE GNAQ ERBB2 IL7R MYCN RB1 CUL3 FBXW7 SMARCB1 CDK12 KMT2D BRCA1 MDM4 NPM1 AKT3 TSC1 ATM
Column: fmj-11-155-s001.pdf-0-Unnamed_3

Genes (18): CDK4 RET SMO GNAS KRAS ATRX MYD88 MED12 JAK1 BRCA2 ERBB3 FGFR1 ALK TSC2 PRKCI PDGFRA DDR2 NRAS
Column: fmj-11-155-s001.pdf-0-Unnamed_4

Genes (18): NF1 MAP2K1 NRG1 VHL AXIN1 APC RHOA BRIP1 FGFR2 CDKN2A PTCH1 ERBB4 MET JAK2 DNMT3A SPOP PDGFRB GRIN2A
Column: fmj-11-155-s001.pdf-0-Unnamed_5

Genes (18): CHEK2 PIK3CA AR CARD11 NT5C2 JAK3 HRAS MLH1 MAP2K2 AXL ROS1 WT1 SRC FGFR3 ECT2L NF2 ESR1 PTEN
Column: fmj-11-155-s001.pdf-0-Unnamed_6

Genes (25): ARID1A PTEN BRCA2 KEAP1 PIK3R2 PIK3CA TSC2 MYC SMARCA4 APC PIK3R1 KDM6A TP53 STK11 AXIN1 CDKN2A MAP2K4 NF2 SMAD4 RB1 CHEK2 MAP3K4 AKT2 FANCA ATRX
Column: fmj-11-155-s001.pdf-1-gene

Genes (24): GNAS RAF1 FGFR1 PRKCI BRCA1 POLE ERBB2 ATM CDH1 FBXW7 KRAS EP300 CUL3 ESR1 MAP3K1 NF1 RAD51C CDK12 GRIN2A SETBP1 PALB2 PMS2 KMT2D CREBBP
Column: fmj-11-155-s001.pdf-1-gene_1

Genes (25): NT5C2 ENO1 JAK3 ARID2 PTCH1 MDM4 EPCAM XPC CD274 KIT AXL POLD1 TSC1 SMARCB1 CTNNB1 ERBB3 MSH2 PDGFRA SPOP BRIP1 BCL2L11 EGFR WT1 MSH6 KDR
Column: fmj-11-155-s001.pdf-1-gene_2

Paper: PMC12576405
